Source: Rummagene, which extracts columns of genes from supplementary tables. Genes are given as human symbols even where the study used another organism, and not in the table's order.

Genes (6): SRC, PIK3CA, MAPK1, PIK3R1, TP53, MAPK3
Column: medi-102-e36179.nxml--Gene
Caption: the size of the binding energy. When the binding energy is less than − **5**  Docking results of key active ingredients with key targets (kcal/mol)SRCTP53PIK3R1MAPK3PIK3CAMAPK1

Paper: PMC10681625
